Gene lists read by software from the paper's tables and supplementary files (Rummagene). Names were converted to human gene symbols, whatever the organism studied; row order is not kept.

Genes (7): RAF1 RIT1 BRAF KRAS SHOC2 MAP2K1 SOS1
Column: 41598_2018_Article_20894.nxml--Gene
Caption: pathogenic or likely pathogenic mutations were identified in the 63 patients recruited. Of these, **1**  A summary of 20 patients identified with pathogenic or likely pathogenic mutations from our cohort using the multigene panel sequencing approach. *Clinical significance was labelled according to the ClinVar database from NCBI (https://www.ncbi.nlm.nih.gov/clinvar/). #Variant class was determined according to the HGMD (Human Gene Mutation Database http://www.hgmd.cf.ac.uk/docs/new_help.html). ^Variant classification was determined according to the NSEuroNet (European Network on Noonan Syndrome and Related Disorders; https://nseuronet.com/php/about.php)SOS1RAF1KRASMAP2K1RIT1BRAFSHOC2

Paper: PMC5799236
